Paper: PMC13594296
Gene lists read by software from the paper's tables and supplementary files (Rummagene). Names were converted to human gene symbols, whatever the organism studied; row order is not kept.

Column: 41467_2026_76828_MOESM3_ESM.xlsx-Supplementary_Data_3-Merge_with_one-carbon_metabolism_pathway_related_genes_set; 41467_2026_76828_MOESM3_ESM.xlsx-Supplementary_Data_4-Merge_with_one-carbon_metabolism_pathway_related_genes_set; 41467_2026_76828_MOESM3_ESM.xlsx-Supplementary_Data_6-List_of_one-carbon_metabolism_pathway_related_genes_set
Genes (6): MTHFD1, MTHFD1L, MTHFD2, MTHFD2L, SHMT1, SHMT2

Column: 41467_2026_76828_MOESM3_ESM.xlsx-Supplementary_Data_4-Unnamed_3
Genes (1676): AADAT, AARS2, AASS, ABAT, ABCA12, ABCA8, ABCA9, ABCB10, ABCB6, ABCB7, ABCB8, ABCD1, ABCD2, ABCD3, ABCE1, ABCF2, ABCG1, ABCG2, ABHD10, ABHD11, ABHD6, ABL1, ACAA2, ACACA, ACACB, ACAD10, ACAD11, ACAD8, ACAD9, ACADL, ACADM, ACADS, ACADSB, ACADVL, ACAT1, ACBD3, ACLY, ACO1, ACO2, ACOD1, ACOT13, ACOT2, ACOT7, ACOT8, ACOT9, ACOX1, ACOX3, ACP6, ACSBG2, ACSF2, ACSF3, ACSL1, ACSL3, ACSL4, ACSL5, ACSL6, ACSM1, ACSM2A, ACSM2B, ACSM3, ACSM4, ACSM5, ACSM6, ACSS1, ACSS3, ACYP2, ADAM12, ADAP2, ADCK1, ADCK2, ADCK5, ADH5, ADHFE1, ADO, ADPRS, AFF4, AFG1L, AFG2A, AFG3L2, AGAP2, AGK, AGMAT, AGPAT5, AGPS, AGR2, AGTPBP1, AGXT, AGXT2, AIFM1, AIFM2, AIFM3, AIP, AK2, AK3, AK4, AKAP1, AKAP10, AKAP8, AKT1, AKT3, ALAS1, ALAS2, ALB, ALDH18A1, ALDH1B1, ALDH1L1, ALDH1L2, ALDH2, ALDH3A2, ALDH4A1, ALDH5A1, ALDH6A1, ALDH7A1, ALDH9A1, ALDOC, ALKBH1, ALKBH3, ALKBH7, ALOX12, AMACR, AMBRA1, AMT, ANXA1, ANXA10, AP2M1, APEX1, APEX2, APOO, APOOL, ARAF, ARG2, ARGLU1, ARL2, ARL2BP, ARL6IP5, ARMC1, ARMC10, ARMCX3, ARMS2, ARRB2, ARSB, AS3MT, ASAH2, ASB9, ASPNAT, ASS1, ATAD1, ATAD3A, ATAD3B, ATCAY, ATF2, ATG12, ATG2A, ATG2B, ATG3, ATG4A, ATG4B, ATG4C, ATG4D, ATG5, ATG7, ATG9A, ATIC, ATP2A1, ATP5F1A, ATP5F1B, ATP5F1C, ATP5F1D, ATP5F1E, ATP5IF1, ATP5MC1, ATP5MC2, ATP5MC3, ATP5ME, ATP5MF, ATP5MG, ATP5MGL, ATP5MJ, ATP5MK, ATP5PB, ATP5PD, ATP5PF, ATP5PO, ATP6V1A, ATP6V1E1, ATP7A, ATP7B, ATPAF1, ATPAF2, ATXN3, AUH, AURKAIP1, AVP, AZIN2, BAD, BAG1, BAG5, BAK1, BAX, BBC3, BBOX1, BCAP31, BCAT1, BCAT2, BCKDHA, BCKDHB, BCKDK, BCL2, BCL2A1, BCL2L1, BCL2L10, BCL2L11, BCL2L13, BCL2L2, BCLAF3, BCO2, BCS1L, BDH1, BDH2, BDNF, BECN1, BFSP1, BHLHA15, BID, BIK, BLID, BLOC1S1, BLOC1S2, BMF, BNIP1, BNIP3, BNIP3L, BOK, BOLA1, BPHL, BRAF, BRD8, BRI3BP, BRINP3, C14orf119, C15orf62, C19orf12, C1QBP, C5orf63, C6orf136, CA5A, CA5B, CABS1, CAMK2A, CANX, CAPN10, CAPRIN2, CARD19, CARS2, CASP1, CASP2, CASP3, CASP4, CASP7, CASP8, CASP8AP2, CASP9, CASQ1, CAT, CAV2, CAVIN1, CBR4, CCAR2, CCDC136, CCDC51, CCDC90B, CCK, CCT7, CD24, CDK1, CDK7, CDKN2A, CDS2, CEBPA, CEP89, CERK, CERT1, CFAP45, CFAP91, CHAT, CHCHD1, CHCHD10, CHCHD2, CHCHD3, CHCHD4, CHCHD5, CHCHD6, CHCHD7, CHDH, CHMP2B, CHPF, CIAPIN1, CIDEA, CISD1, CISD2, CISD3, CKB, CKMT1A, CKMT2, CLIC1, CLIC4, CLN3, CLN8, CLPB, CLPP, CLPX, CLTC, CLUH, CLYBL, CMC1, CMC2, CMC4, CMPK2, CNP, COA1, COA3, COA4, COA5, COA6, COA7, COA8, COASY, COMT, COMTD1, COQ10A, COQ10B, COQ2, COQ3, COQ4, COQ5, COQ6, COQ7, COQ8A, COQ8B, COQ9, COX10, COX11, COX14, COX15, COX16, COX17, COX18, COX20, COX4I1, COX4I2, COX5A, COX5B, COX6A1, COX6A2, COX6B1, COX6B2, COX6C, COX7A1, COX7A2, COX7A2L, COX7B, COX7B2, COX7C, COX8A, COX8C, COXFA4, CPOX, CPS1, CPT1A, CPT1B, CPT1C, CPT2, CRAT, CRLS1, CROT, CRY1, CRYAB, CRYM, CS, CSDE1, CSKMT, CTPS2, CTSA, CTSB, CTU1, CTU2, CXADR, CYB5A, CYB5B, CYB5R1, CYB5R2, CYB5R3, CYBA, CYBB, CYC1, CYCS, CYP11A1, CYP11B1, CYP11B2, CYP17A1, CYP1A1, CYP1B1, CYP24A1, CYP27A1, CYP27B1, CYP2D6, CYP2E1, D2HGDH, DACT2, DAO, DAOA, DAP3, DARS2, DBI, DBT, DCAF5, DCAKD, DCPS, DDAH1, DDAH2, DDIT4, DDX23, DDX28, DDX3X, DECR1, DEGS1, DELE1, DEPP1, DGAT2, DGLUCY, DGUOK, DHFR2, DHODH, DHRS1, DHRS2, DHRS4, DHTKD1, DHX29, DHX30, DHX32, DHX57, DIABLO, DIAPH2, DISC1, DLAT, DLD, DLST, DMAC2, DMAC2L, DMGDH, DMPK, DNA2, DNAJA1, DNAJA3, DNAJC11, DNAJC15, DNAJC19, DNAJC27, DNAJC30, DNAJC4, DNAJC5, DNLZ, DNM1L, DNM3, DPYSL2, DRG2, DSP, DTYMK, DUS2, DUSP21, DUSP26, DUT, DYNLL1, DYNLL2, E2F1, EARS2, ECH1, ECHDC2, ECHDC3, ECHS1, ECI1, ECI2, ECSIT, EEFSEC, EFHD1, EHHADH, ELAC2, ELK1, ELK3, ELN, EMC2, EMC8, ENDOG, ENOSF1, EPAS1, EPHA4, ERAL1, ERBB4, ERCC6L2, ERN1, ESR2, ETFA, ETFB, ETFBKMT, ETFDH, ETFRF1, ETHE1, ETNPPL, EXOG, EYA2, FADS1, FAHD1, FAM110B, FAM162A, FAM32A, FANCG, FARS2, FASN, FASTK, FASTKD1, FASTKD2, FASTKD3, FASTKD4, FASTKD5, FBXL4, FBXO7, FDPS, FDX1, FDX2, FDXR, FECH, FEN1, FEZ1, FGR, FH, FHIT, FIBP, FIS1, FITM2, FKBP4, FKBP8, FLAD1, FLCN, FLVCR1, FMC1, FNDC1, FOXO1, FOXRED1, FPGS, FSIP2, FTH1, FTMT, FUNDC1, FUNDC2, FXN, FYN, G0S2, GABARAP, GABARAPL1, GABARAPL2, GADD45GIP1, GATB, GATC, GATD3, GATM, GBF1, GCAT, GCDH, GCK, GCKR, GCLC, GCLM, GCSH, GDAP1, GFER, GFM1, GFM2, GGCT, GHITM, GIMAP5, GIMAP8, GJA1, GK, GK2, GK3, GLDC, GLOD4, GLRX, GLRX2, GLRX5, GLS, GLS2, GLUD1, GLUD2, GLUL, GLYAT, GLYATL1, GLYATL2, GLYATL3, GLYCTK, GM2A, GMPPB, GNL3L, GNPAT, GOLPH3, GOT2, GPAM, GPAT2, GPD1, GPD2, GPER1, GPRC5C, GPT2, GPX1, GPX4, GRAMD4, GRN, GRPEL1, GRPEL2, GRSF1, GSDMC, GSK3A, GSK3B, GSR, GSTK1, GSTP1, GSTZ1, GTPBP10, GTPBP3, GTPBP8, GUF1, GZMB, H6PD, HAAO, HADH, HADHA, HADHB, HAGH, HAP1, HARS2, HAX1, HCCS, HCFC1, HCLS1, HDDC2, HDGFL2, HDHD3, HDHD5, HEATR1, HEBP1, HEBP2, HEMK1, HERC2, HGF, HIBADH, HIBCH, HIF1A, HIGD1A, HIGD2A, HINT2, HINT3, HIVEP1, HK1, HK2, HK3, HLCS, HMGCL, HMGCS2, HOGA1, HOXB9, HRK, HSCB, HSD17B10, HSD17B4, HSD17B8, HSD3B1, HSD3B2, HSDL1, HSDL2, HSH2D, HSP90AA1, HSP90AB1, HSPA1A, HSPA1L, HSPA2, HSPA4, HSPA5, HSPA9, HSPB7, HSPD1, HSPE1, HTRA2, HTT, IARS2, IBA57, IDE, IDH1, IDH2, IDH3A, IDH3B, IDH3G, IDI1, IER3, IFI27, IFI6, IFIT2, IFIT3, IGF1, ILF3, IMMP1L, IMMP2L, IMMT, INF2, IQCE, IQCN, IREB2, ISCA1, ISCA2, ISCU, ISL1, ISOC2, IVD, JTB, JUN, KANK2, KARS1, KCNJ11, KCNJ8, KCTD14, KGD4, KIF1B, KIFBP, KLK6, KMO, KRAS, KRT5, KYAT3, KYNU, L2HGDH, LACTB, LACTB2, LAP3, LARS2, LDHA, LDHB, LDHD, LETM1, LETM2, LETMD1, LGALS3, LIAS, LIG1, LIG3, LIN28B, LIPF, LIPT1, LIPT2, LMNA, LONP1, LPIN1, LRP5, LRPPRC, LRRC10, LRRC59, LRRK1, LRRK2, LYN, LYPLA1, LYRM1, LYRM2, LYRM4, LYRM7, MACROD1, MALSU1, MAN2A1, MAOA, MAOB, MAP1B, MAP1LC3A, MAP1LC3B, MAP1LC3B2, MAP1LC3C, MAP1S, MAP2K1, MAP2K2, MAP3K1, MAPK1, MAPK10, MAPK12, MAPK14, MAPK3, MAPK8, MAPK8IP1, MAPK9, MAPT, MARK2, MARS2, MAT2B, MAVS, MCAT, MCCC1, MCCC2, MCCD1, MCEE, MCL1, MCU, MCUB, MCUR1, MDH1, MDH2, ME1, ME2, ME3, MECP2, MECR, MED7, MEF2A, MEF2C, METAP1D, METTL17, MFF, MFN1, MFN2, MGARP, MGME1, MGST1, MICOS10, MICOS10-NBL1, MICOS13, MICU1, MICU2, MICU3, MIEF1, MIEF2, MIMS1, MIPEP, MIX23, MLLT11, MLXIP, MLYCD, MMAA, MMAB, MMACHC, MMADHC, MMP2, MMUT, MOAP1, MOBP, MPC1, MPC1L, MPC2, MPDU1, MPG, MPO, MPP7, MPST, MPV17, MPV17L, MPV17L2, MRM1, MRM2, MRM3, MRPL1, MRPL10, MRPL11, MRPL12, MRPL13, MRPL14, MRPL15, MRPL16, MRPL17, MRPL18, MRPL19, MRPL2, MRPL20, MRPL21, MRPL22, MRPL23, MRPL24, MRPL27, MRPL28, MRPL3, MRPL30, MRPL32, MRPL33, MRPL34, MRPL35, MRPL36, MRPL37, MRPL38, MRPL39, MRPL4, MRPL40, MRPL41, MRPL42, MRPL43, MRPL44, MRPL45, MRPL46, MRPL47, MRPL48, MRPL49, MRPL50, MRPL51, MRPL52, MRPL53, MRPL54, MRPL55, MRPL57, MRPL58, MRPL9, MRPS10, MRPS11, MRPS12, MRPS14, MRPS15, MRPS16, MRPS17, MRPS18A, MRPS18B, MRPS18C, MRPS2, MRPS21, MRPS22, MRPS23, MRPS24, MRPS25, MRPS26, MRPS27, MRPS28, MRPS30, MRPS31, MRPS33, MRPS34, MRPS35, MRPS5, MRPS6, MRPS7, MRPS9, MRRF, MRS2, MSRA, MSRB2, MSRB3, MSTO1, MT-ATP6, MT-ATP8, MT-CO1, MT-CO2, MT-CO3, MT-CYB, MT-ND1, MT-ND2, MT-ND3, MT-ND4, MT-ND4L, MT-ND5, MT-ND6, MTCH1, MTCH2, MTCP1, MTERF1, MTERF2, MTERF3, MTERF4, MTFMT, MTFP1, MTFR1, MTFR2, MTG1, MTG2, MTHFD1L, MTHFD2, MTHFD2L, MTIF2, MTIF3, MTM1, MTO1, MTOR, MTPAP, MTRES1, MTRF1, MTRF1L, MTRFR, MTUS1, MTX1, MTX2, MTX3, MUL1, MUTYH, MYCBP, MYG1, MYH10, MYH14, MYL10, MYO19, MYO1C, MYOC, MYOM2, NADK2, NAGS, NAIF1, NAPG, NARS1, NARS2, NAXD, NAXE, NCBP1, NDFIP2, NDUFA1, NDUFA10, NDUFA11, NDUFA12, NDUFA13, NDUFA2, NDUFA3, NDUFA5, NDUFA6, NDUFA7, NDUFA8, NDUFA9, NDUFAB1, NDUFAF1, NDUFAF2, NDUFAF3, NDUFAF4, NDUFAF5, NDUFAF6, NDUFAF7, NDUFAF8, NDUFB1, NDUFB10, NDUFB11, NDUFB2, NDUFB3, NDUFB4, NDUFB5, NDUFB6, NDUFB7, NDUFB8, NDUFB9, NDUFC1, NDUFC2, NDUFC2-KCTD14, NDUFS1, NDUFS2, NDUFS3, NDUFS4, NDUFS5, NDUFS6, NDUFS7, NDUFS8, NDUFV1, NDUFV2, NDUFV3, NECTIN2, NEFH, NEFL, NELFE, NEU4, NFKB1, NFS1, NFU1, NGB, NIF3L1, NIPSNAP1, NIPSNAP2, NIT1, NIT2, NLN, NLRP5, NLRX1, NME1-NME2, NME3, NME4, NME6, NMNAT3, NMT1, NNT, NOA1, NOL3, NOL6, NOL7, NOP14, NOS1, NOS3, NOX4, NPTX1, NR3C1, NRDC, NRF1, NSUN4, NT5C, NT5C3A, NT5DC3, NT5M, NTHL1, NUBPL, NUDT1, NUDT13, NUDT19, NUDT2, NUDT6, NUDT8, NUDT9, NVL, NXNL1, OAS1, OAS2, OAT, OCIAD1, OCIAD2, OGA, OGDH, OGDHL, OGG1, OGT, OLFM4, OMA1, OPA1, OPA3, OPRD1, OSGEPL1, OTC, OXA1L, OXCT1, OXCT2, OXLD1, OXNAD1, OXR1, OXSM, P2RY1, P2RY12, P4HA1, PABPC5, PACRG, PACS2, PAK5, PALLD, PAM16, PANK2, PARG, PARK7, PARL, PARS2, PC, PCBD2, PCCA, PCCB, PCK2, PDE12, PDE2A, PDF, PDHA1, PDHA2, PDHB, PDHX, PDK1, PDK2, PDK3, PDK4, PDP1, PDP2, PDPR, PDSS1, PDSS2, PECR, PEMT, PERP, PET100, PET117, PEX11B, PEX5, PFDN2, PFDN4, PGAM5, PGR, PGS1, PHB1, PHB2, PHYH, PHYHIPL, PHYKPL, PI4K2A, PI4KB, PICK1, PID1, PIF1, PIM2, PIN4, PINK1, PINX1, PISD, PITRM1, PKM, PLA2G15, PLA2G2A, PLA2G4A, PLA2G4B, PLA2G6, PLD6, PLGRKT, PLIN5, PLN, PLPBP, PLSCR3, PMAIP1, PMPCA, PMPCB, PNKD, PNPLA7, PNPT1, POLD3, POLDIP2, POLG, POLG2, POLR1G, POLRMT, PON2, POP7, POR, PPA2, PPARGC1A, PPARGC1B, PPIF, PPL, PPM1E, PPM1K, PPOX, PPP1CC, PPP1R15A, PPP2CA, PPP2CB, PPP2R1A, PPP2R2B, PPP2R3C, PPP3CA, PPP3CC, PPP3R1, PPTC7, PRDX1, PRDX3, PRDX4, PRDX5, PRELID1, PRELID2, PRELID3A, PRELID3B, PRIMPOL, PRKACA, PRKCA, PRKCD, PRKCE, PRKN, PRNP, PRODH, PRODH2, PRORP, PRR5L, PRSS35, PSAP, PSEN1, PSEN2, PSMB3, PSMD10, PSTK, PTCD1, PTCD2, PTCD3, PTEN, PTGES2, PTGR3, PTPMT1, PTPN11, PTRH1, PTRH2, PTS, PUF60, PUS1, PXMP2, PYCARD, PYCR1, PYURF, QDPR, QRSL1, QTRT1, QTRT2, RAB11A, RAB11B, RAB11FIP5, RAB1B, RAB24, RAB29, RAB32, RAB35, RAB3A, RAB3D, RAB40AL, RAB8B, RACK1, RAD51, RAD51C, RAF1, RAI1, RAI14, RAP1GDS1, RARS1, RARS2, RBFA, RDH13, RDH14, REEP1, REXO2, RFK, RGS2, RHBDD1, RHOT1, RHOT2, RIDA, RILP, RIPK1, RIPK3, RIPOR2, RMDN1, RMDN2, RMDN3, RMND1, RNASEH1, RNASEL, RNF144B, RNF185, RNF5, ROMO1, RPL10A, RPL35A, RPP14, RPS14, RPS3, RPS6KA6, RPS6KB1, RPUSD4, RRM2B, RRP15, RSAD1, RSAD2, RTN4IP1, RUMY1, RUNX1T1, SACS, SAMM50, SARDH, SARM1, SARS2, SCCPDH, SCO1, SCO2, SCP2, SDHA, SDHAF1, SDHAF2, SDHAF3, SDHB, SDHC, SDHD, SDS, SDSL, SECISBP2, SERAC1, SERHL2, SESN2, SFN, SFXN1, SFXN2, SFXN3, SFXN4, SFXN5, SGK1, SH3BP5, SH3GLB1, SHARPIN, SHC1, SHMT2, SHOX2, SIAH3, SIRT1, SIRT3, SIRT4, SIRT5, SIVA1, SLC16A1, SLC22A4, SLC25A1, SLC25A10, SLC25A11, SLC25A12, SLC25A13, SLC25A14, SLC25A15, SLC25A16, SLC25A17, SLC25A18, SLC25A19, SLC25A2, SLC25A20, SLC25A21, SLC25A22, SLC25A23, SLC25A24, SLC25A25, SLC25A26, SLC25A27, SLC25A28, SLC25A29, SLC25A3, SLC25A30, SLC25A31, SLC25A32, SLC25A33, SLC25A34, SLC25A35, SLC25A36, SLC25A37, SLC25A38, SLC25A39, SLC25A4, SLC25A40, SLC25A41, SLC25A42, SLC25A43, SLC25A44, SLC25A45, SLC25A46, SLC25A47, SLC25A48, SLC25A5, SLC25A51, SLC25A52, SLC25A53, SLC25A6, SLC27A2, SLC27A3, SLC30A6, SLC35B3, SLC35F6, SLC3A1, SLC44A1, SLC4A5, SLC8A3, SLC8B1, SLC9A1, SLC9A6, SLC9B2, SLIRP, SLIT3, SMCP, SMDT1, SNCA, SNCB, SND1, SNN, SNPH, SOD1, SOD2, SORD, SOX10, SOX4, SPARC, SPART, SPATA18, SPATA19, SPG7, SPHKAP, SPNS1, SPR, SPRYD4, SPTLC2, SQOR, SRC, SRI, SRP19, SSBP1, STAP1, STAR, STARD13, STARD3, STARD7, STAT3, STING1, STK11, STOML2, STX17, STXBP1, SUCLA2, SUCLG1, SUCLG2, SUGCT, SUOX, SUPV3L1, SURF1, SYBU, SYNE2, SYNJ2BP, SYNJ2BP-COX16, TACO1, TAMM41, TAP1, TARS2, TAT, TATDN3, TBC1D15, TCAIM, TCHP, TCIRG1, TDRD7, TDRKH, TEFM, TERT, TFAM, TFB1M, TFB2M, TFDP1, TGM2, TH, THEM4, THEM5, THG1L, THNSL1, TIMCC, TIMM10, TIMM10B, TIMM13, TIMM17A, TIMM17B, TIMM21, TIMM22, TIMM23, TIMM23B, TIMM44, TIMM50, TIMM8A, TIMM8B, TIMM9, TIMMDC1, TK2, TMEM102, TMEM11, TMEM126A, TMEM126B, TMEM143, TMEM14C, TMEM160, TMEM186, TMEM65, TMEM70, TMEM8B, TMLHE, TMTC1, TNFRSF1A, TNFSF10, TNNC1, TNRC18, TOMM20, TOMM20L, TOMM22, TOMM34, TOMM40, TOMM40L, TOMM5, TOMM6, TOMM7, TOMM70, TOP1MT, TP53, TP53AIP1, TP73, TPO, TPP1, TRAF3, TRAF6, TRAK1, TRAK2, TRAP1, TRIAP1, TRIM31, TRIM39, TRIT1, TRMT10C, TRMT2B, TRMT5, TRMT61B, TRMU, TRNT1, TSFM, TSHZ3, TSPO, TSPOAP1, TST, TTC19, TTC3, TUFM, TUSC2, TUSC3, TXN, TXN2, TXNIP, TXNRD1, TXNRD2, TYMP, TYMS, UACA, UBA1, UBB, UBIAD1, UCHL1, UCP1, UCP2, UCP3, UNG, UQCC1, UQCC2, UQCC5, UQCR10, UQCR11, UQCRB, UQCRC1, UQCRC2, UQCRFS1, UQCRH, UQCRQ, URI1, UROS, USP30, USP48, UXS1, UXT, VAMP1, VAMP8, VARS1, VARS2, VASN, VAT1, VDAC1, VDAC2, VDAC3, VHL, VHLL, VPS25, VRK2, VWA8, WARS2, WDR45, WDR45B, WIPI1, WIPI2, WWOX, XAF1, XPNPEP3, XRCC3, YARS2, YBEY, YKT6, YME1L1, YRDC, YWHAB, YWHAE, YWHAG, YWHAH, YWHAQ, YWHAZ, ZBED8, ZDHHC8, ZFHX3, ZFYVE1, ZMIZ2, ZNF202, ZNF205

Column: 41467_2026_76828_MOESM6_ESM.xlsx-Figure_3-Unnamed_0; 41467_2026_76828_MOESM6_ESM.xlsx-Figure_6-Unnamed_0
Genes (19): AKT3, BIRC3, CD274, COL6A1, COL6A2, HGF, ITGA2, ITGB8, LAMA4, LAMA5, LGALS9, MYL5, MYLK3, PIK3CD, PIK3R5, PVR, ST8SIA4, THBS2, THBS4
